Gene lists read by software from the paper's tables and supplementary files (Rummagene). Names were converted to human gene symbols, whatever the organism studied; row order is not kept.

Genes (10): ANK2, CAVIN1, FLNC, GPD1L, KCNK17, LAMP2, MYH6, MYH7, PKP2, RANGRF
Column: pone.0231442.s002.docx-0-CACNA1C
Caption: by a next-generation-sequencing (NGS) panel including 80 genes related to cardiac arrhythmia and SCD (**S1 Table**)  Genes included in the NGS panel.(DOCX)  Click here for additional data file

Genes (10): CACNA1D, CAVIN4, HCN4, JUP, KCNK3, NKX2-5, PITX2, PLN, SCN10A, TMEM43
Column: pone.0231442.s002.docx-0-CALM1
Caption: by a next-generation-sequencing (NGS) panel including 80 genes related to cardiac arrhythmia and SCD (**S1 Table**)  Genes included in the NGS panel.(DOCX)  Click here for additional data file

Genes (10): ACTC1, CACNA2D1, CDH2, IRX3, KCNE1, LDB3, PRKAG2, SCN1B, SCN3B, TNNI3K
Column: pone.0231442.s002.docx-0-CALM2
Caption: by a next-generation-sequencing (NGS) panel including 80 genes related to cardiac arrhythmia and SCD (**S1 Table**)  Genes included in the NGS panel.(DOCX)  Click here for additional data file

Genes (10): CACNB2, FGF12, GLA, KCNA5, KCNE2, MYBPHL, RYR2, SCN2B, SLMAP, TRDN
Column: pone.0231442.s002.docx-0-CALM3
Caption: by a next-generation-sequencing (NGS) panel including 80 genes related to cardiac arrhythmia and SCD (**S1 Table**)  Genes included in the NGS panel.(DOCX)  Click here for additional data file

Genes (10): AKAP9, CAV3, GATA5, KCND3, KCNH2, NKX2-6, SCN4B, SCN5A, SYNE2, TRPM4
Column: pone.0231442.s002.docx-0-CASQ2
Caption: by a next-generation-sequencing (NGS) panel including 80 genes related to cardiac arrhythmia and SCD (**S1 Table**)  Genes included in the NGS panel.(DOCX)  Click here for additional data file

Genes (10): FHL2, GJA1, GNB2, KCNE3, KCNJ2, NOS1AP, SLC22A5, TMEM175, TNNC1, TTR
Column: pone.0231442.s002.docx-0-DES
Caption: by a next-generation-sequencing (NGS) panel including 80 genes related to cardiac arrhythmia and SCD (**S1 Table**)  Genes included in the NGS panel.(DOCX)  Click here for additional data file

Genes (10): ABCC9, GAA, GREM2, KCNE5, KCNJ8, KCNQ1, NPPA, SNTA1, TNNI3, TPM1
Column: pone.0231442.s002.docx-0-DSC2
Caption: by a next-generation-sequencing (NGS) panel including 80 genes related to cardiac arrhythmia and SCD (**S1 Table**)  Genes included in the NGS panel.(DOCX)  Click here for additional data file

Genes (10): ANK3, GJA5, KCND2, KCNJ5, LMNA, PPA2, TBX5, TECRL, TNNT2, ZFHX3
Column: pone.0231442.s002.docx-0-DSG2
Caption: by a next-generation-sequencing (NGS) panel including 80 genes related to cardiac arrhythmia and SCD (**S1 Table**)  Genes included in the NGS panel.(DOCX)  Click here for additional data file

Genes (7): CALM2, CASQ2, KCNH2, KCNJ2, KCNQ1, RYR2, SCN5A
Column: pone.0231442.s003.docx-0-PATIENTS_WITH_EPILEPSY_DIAGNOSIS_2
Caption: Fig 1 represents phenotype-genotype distribution in all probands. Genotype details are added in the **S2 Table**  Mutations identified in patients diagnosed with a cardiac channelopathy.(DOCX)  Click here for additional data file

Paper: PMC7161979
